Paper: PMC8894186
Source: Rummagene, which extracts columns of genes from supplementary tables. Genes are given as human symbols even where the study used another organism, and not in the table's order.

Column: 10460_2021_Article_10242.nxml--ID
Caption: our questionnaire survey in the following way (Danielson 2009). Questionnaire respondents were presented with 3**1**  Statements from the Q set as presented to survey respondents, statement rankings by archetypes (see Braito et al. 2020), and mean survey responseNPS01S02S03S04S05S06S07S08S09S10S11S12S13S14S15S16S17S18S19S20S21S22S23S24S25S26S27S28S29S30S31
Genes (17): FAU, HTR1E, RPS13, RPS15, RPS16, RPS17, RPS18, RPS19, RPS20, RPS21, RPS23, RPS24, RPS25, RPS26, RPS27, RPS28, RPS29
